Paper: PMC5290636
Source: Rummagene, which extracts columns of genes from supplementary tables. Genes are given as human symbols even where the study used another organism, and not in the table's order.

Column: 12859_2017_Article_1493.nxml--ID
Caption: on network data analysis. Four biological networks were extracted from DryGIN [36] and STRING v**10**  Relevance and exclusivity of BicPAMS’ solutions: properties of some of the found modules in DryGING1G2G3G4G5G6G7
Genes (6): BAG6, C6orf47, CLIC1, GPANK1, MSH5, PRB3
